Source: Rummagene, which extracts columns of genes from supplementary tables. Genes are given as human symbols even where the study used another organism, and not in the table's order.

Genes (31): AURKA, AURKB, AURKC, CCNA1, CCNA2, CCNB1, CCNB2, CCND1, CCND3, CDC25A, CDC25B, CDC25C, CDK1, CDK2, CDK4, CDK7, CHEK1, CHEK2, E2F1, E2F2, E2F4, E2F5, E2F7, E2F8, NFYA, NFYB, NFYC, RBL1, RBL2, TRAP1, WEE1
Column: ijms-23-00812.nxml--Symbol
Caption: C, CyclinB1 and many other genes related also to S-phase control/DNA replication dropped significantly (**Table 1**)  RNAseq changes of selected genes connected to cell cycle control (n.a. not altered, n.e. not expressed)Log2FCCDKN1A (p21)CDKN1B (p27)CDKN1C (p57)CDKN2A (p16)CDKN2B (p15)CDKN2C (p18)CDK1CDK2CDK4CDK7CCNA1CCNA2CCNB1CCNB2CCND1CCND3CDC25ACDC25BCDC25CCHEK1CHEK2WEE1E2F1E2F2E2F4E2F5E2F7E2F8NFYANFYBNFYCRBL1RBL2TRAP1AURKAAURKBAURKC

Paper: PMC8775745
